Gene lists read by software from the paper's tables and supplementary files (Rummagene). Names were converted to human gene symbols, whatever the organism studied; row order is not kept.

Genes (959): TTPA, MSR1, CTAGE9, CLDN7, TRIM36, SLC2A9, SCUBE1, SLC38A4, SCAND3, PHKG1, ANGPTL5, LGALS9, COL19A1, WNT9A, HUNK, TWIST2, PAX3, ATP2A3, RIPPLY2, PEAR1, SFRP2, STAB1, PLEKHG1, FER1L6, GPR63, ECHDC3, TENM2, ALDH1A3, RORB, BMP5, SHF, MEOX2, ISM1, TAMALIN, CDC42EP3, TGFB3, HMSD, AMH, PRPH, ACP5, SPACDR, CCL8, ROR2, TSHZ2, MAP1LC3C, HLA-DRA, COL4A5, GALNT12, TBX3, ARHGAP6, LYPD1, GALNT17, ITGB6, TMCC3, TNXB, CXADR, TENT5B, FLG, PRKCB, POU3F3, CSGALNACT1, NEB, TLR2, ATP8B4, PAX1, SHC3, SCN7A, PLPPR5, B3GNT5, ABCA13, PGAP4, RBM20, CPVL, SEMA3F, COCH, GREB1, HOXB3, AMPD3, ADAMTS8, SLCO4A1, PCDHB3, RGS2, FGFR2, ELAPOR1, MMP23B, JPH1, ANKRD29, PRR15, LRRK2, WIF1, GLDC, FAM20A, MEGF10, LPAR4, PROB1, LRRIQ3, HOXC6, ACSS1, ZDHHC15, LPAR3, KCTD16, RAET1L, MYH3, ITGAX, RASGRF2, ANXA3, GCH1, HAND2, LAMA2, NTNG1, MCF2L, CDK15, FAM43B, SYT14, DUSP5, PAQR5, CYP26B1, PCSK6, IBSP, ZNF835, SFMBT2, SERPINB3, MERTK, PPARGC1A, MUSK, DISP2, MUC13, TRPM8, SEMA3D, CHRNG, SCN5A, TRAF3IP3, CCL13, SP6, CAMK4, CPEB1, KLHL41, GREB1L, APOD, FMO1, ADAM28, STEAP2, CCL11, TAGLN3, CHRM3, DMRT2, SPTLC3, PTPRD, RET, KRT8, PTGER3, CCDC190, KYNU, ENC1, A2M, ERFE, CDKN1C, TRIM72, HJV, AOX1, MARCHF9, GPR4, AOC3, COL15A1, CXCL8, DUSP8, ADCY8, ELFN2, HGD, ATP6V1G3, GADD45G, FOXE1, CLDN5, DUSP4, LYL1, AQP3, SERAC1, GPAT3, RPS6KA5, GPR156, HS6ST2, MPV17L, ZNF560, NDP, CACNA1S, PDGFRL, ALX1, P2RY2, TREM1, EBF4, PPM1H, IGSF3, CAVIN4, ADAM33, FCMR, RARRES1, RAI2, TRIM14, PLPP4, KITLG, PRKAG3, ADGRD1, PRDM16, IFITM1, ACTA1, HNF4G, CST7, ADH6, SBK2, HAVCR2, CCN5, MMRN2, RNF175, PLN, TIPE3, PSD, TRAF1, SIX1, STK38L, CRTAM, DLL1, SDK2, MXRA5, IL1R2, FRRS1L, RANBP3L, ABCB4, NCAM2, IGFBP2, BMP2, EMILIN2, DCHS1, CYP11A1, GALNT14, MGAT3, CSMD2, FNDC5, IRAK3, PSG3, COL28A1, PM20D2, PEX5L, ADIRF, CLDN1, CKM, HAAO, CYP24A1, ST6GALNAC5, SGCA, UTS2R, MOK, TSPAN7, TMEM171, C8orf34, SOX8, HOXB5, FGF10, ADGRL3, CTAGE4, CCDC9B, PDE8B, KRTAP2-4, B3GNT8, F11R, DUOX1, PHLDA1, EPB41L4A, NNAT, IGSF5, HEYL, PKNOX2, SLCO4C1, CCNJL, APOA1, DENND2A, GABRB2, HMCN2, SPSB4, C1QTNF1, SMPX, DMRTA1, LSAMP, INHBB, STMN3, KCNA6, S100A4, PCYT1B, VSTM2L, PLEKHG4B, CACNB2, AMIGO2, JCHAIN, MRAP2, SERPINA1, TNIP3, DCAF12L2, CPAMD8, CH25H, TMT1B, MGAT4A, ESM1, CREG2, LAMA3, PTGS1, CXCL6, CSF2, TMEM132B, GUCA1B, CMKLR1, AIM2, MAPK15, AGMO, HSD17B6, RNF144A, FAM107A, SLC24A2, FAT3, FGFR4, RTN4RL2, ZIC4, PI15, VASH2, MYO18B, FGD5, MAP3K21, COL18A1, MYMX, CNTN4, VAV3, RBFOX1, CA2, PODNL1, LMX1B, ARFGEF3, RSAD2, NTN4, ZFP92, GUCY1A1, LTC4S, SLC24A3, LAMA4, APELA, GRIP2, OOEP, ANOS1, HOXB4, MYCL, IL1B, TIE1, SPINK6, CD84, AKR1C1, GSAP, PCDHAC2, L3MBTL4, LYPD6, CRYM, HLA-DMB, DLX6, FMN1, SFRP1, ZNF804A, SLC7A8, STEAP4, CRACD, MEIS3, ENO3, HSD11B1, ZFHX2, THBS4, CFI, DYSF, BEGAIN, MSX2, SHE, MEIS2, MYH15, MYL11, RBM47, TLL2, ANGPTL2, ANGPTL7, TFAP2C, L1CAM, CXCL1, VAT1L, LAMC2, GAS1, CMPK2, EN1, PRKG2, PRICKLE1, ZBTB46, RGS17, PDZD2, FRMD5, EFHB, HAPLN1, ANKRD30B, INSC, IL1RAPL1, MCHR1, NPNT, DSP, GARNL3, PIK3R6, ENPEP, APOL3, FLVCR2, KBTBD11, KRTAP2-3, TNNC1, HLF, ATP2A1, SLC27A2, CD1D, HAPLN3, TSPOAP1, STEAP1, CSF3, TSTD1, STAT4, ODAPH, DOK6, SLC16A10, MYOM3, CERS4, NEFL, OSBP2, GOLGA8G, FBLL1, CMTM1, MYF5, STC1, ESAM, NPAS1, PCBP3, MT1A, HOXA13, HOXB7, CPZ, MEDAG, RETREG1, HOXC5, TNNT2, NIBAN1, TNFSF9, JAKMIP2, ABCC2, COL17A1, ST6GAL2, RYR1, PPARGC1B, GALNT15, LRFN5, KCNE1, DOK7, TNFSF10, PRRG4, TPD52L1, TENT5C, SORBS1, DMBT1, PITX2, TAFA5, AK7, CTSS, IPCEF1, PROM1, ADAMTS17, CPXM1, FIGN, THEMIS, A1BG, FXYD6, GOLGA8F, KCNJ12, STAC3, EYA4, ERICH2, DUSP13B, CAV3, THBD, PDK3, STYXL2, INMT, TMEM108, TNFRSF11B, FAIM2, GK, SLC19A3, SMYD1, S1PR1, GDF7, TMEM158, CDC50B, PGBD5, MYZAP, AURKC, NPAS3, ADGRG1, THRB, AGTR1, MOB3B, TRIM9, RSPO2, CPNE7, KLF8, EDA, TNFAIP6, CSTA, ACP3, RAPSN, EPSTI1, FAM124A, LCP1, HOXC10, CCL20, GAL, SUPT20HL1, BEAN1, MYH1, SYNDIG1, FAM78B, RUBCNL, THEMIS2, MAB21L1, MATN2, BDNF, CLIC2, BMPR1B, COBL, CNTNAP3C, RBM24, TBC1D3E, HOXC8, SERPINB7, SERPINB4, COL25A1, SLC22A2, ALDH1A1, SCARA5, TNNC2, SNCB, CGNL1, MTMR8, GPR87, DAPK2, METTL24, LANCL3, SOCS2, SPON2, GSDMC, PSG5, SEMA6A, TRIM55, SECTM1, TTN, CLIC6, GPM6B, SELL, DLX5, CNTNAP3B, SYNPO2L, CCDC89, ALPK3, HOXA1, EXTL1, GUCY1A2, LAMB3, PWWP3B, STMN2, PITPNC1, SEMA6B, SH2D6, OSTN, NFE2, CIITA, RIPOR3, MYOD1, SLC25A2, HSPB7, ROBO4, SCN3A, CA9, KCNJ15, TMEM130, LYPD6B, CACNA1D, ANKRD2, ARNT2, NOS1, HLA-DRB1, GYPE, STXBP6, PTGFR, USP43, ALDH1A2, ELMOD1, CCR1, TMEM233, CAMK2N1, DUSP6, UNC45B, CILP, GFRA2, CXCL3, DYNC1I1, SUSD2, KCNN3, FSIP2, AKR1C2, HLA-DQB1, DPT, CNKSR2, RUNDC3B, ENTREP2, FOXC2, TRPV3, CHRND, GNG4, STX11, CDCP1, CD22, P2RY1, IL33, CYSLTR2, CFB, OXTR, SERPINF1, KRT9, MMP24, ODAD2, PDE11A, MYL1, TTC9, OAS2, SPRY2, TEX15, UTP14C, MALL, GRTP1, AIF1L, FOXD4, ACTC1, TNNT3, PDE3B, TNFSF11, CASQ2, DDIT4L, APBB1IP, CXCL14, ASB5, MMP1, RASL12, CYP3A7, FGF13, RIMS1, CTTNBP2, TNNT1, ATP8A2, DES, NR3C2, TNNI1, PRICKLE2, PALMD, IL31RA, SYNPO2, HOXC9, CHRD, MTUS1, CMYA5, OASL, JAG2, EFNB2, PITX3, PADI1, MFGE8, VWA1, OVCH2, CHI3L2, CHRNA1, HLA-DOA, ADRA2A, PTH1R, RASD1, TRPA1, KRTAP2-2, ZP1, NSUN7, ZNF521, KIF21B, NDRG2, FAM184A, BST1, TBX4, RASSF4, KCNQ5, DNAH3, HHIPL2, MYL4, MYH11, TNFRSF19, NCAM1, ADRA2B, ADTRP, GSTT2B, NRG2, TRIM7, CASP1, SBSN, CHRDL2, GNAZ, SLIT2, CXCL2, FMN2, REEP1, ADAMTS7, APCDD1, CXCL5, NELL2, GREM1, LIMS2, SSTR2, FBLN2, VTN, PLA1A, RASIP1, XIRP1, BDKRB2, CHI3L1, C14orf39, LRRC63, ADCY1, RNF112, KIAA1671, SLC6A15, ADCY4, EVI2A, KLHL30, ITGA11, TMEM74, EGLN3, NOVA1, PTPRE, AQP1, IFI27, SDK1, CLMB, VAX1, CDHR3, SLCO2A1, PLXNC1, F13A1, FGF11, ZBTB16, ANPEP, TMEM176B, FOXF1, CNTNAP3, ABCC9, FCRLB, RGCC, CSMD1, CLIC3, SEMA4D, TMEM51, ALK, NPR3, HTR2B, BMP8B, FXYD1, GJB2, PAX6, HPD, MMP10, LIPG, S100B, PMAIP1, NDNF, HEY1, PRRG3, CDH15, ARHGAP25, NPIPB6, HES6, DNAH11, HERC5, LOC728392, IP6K3, NES, TBX18, MMP9, TNFRSF9, SFRP4, ERICH5, PCDH19, GABRB3, SLC7A2, TBX5, FMNL1, TMT1A, HOXD11, CHRNA9, ELAVL2, KRT16, RNF157, SELENOP, LAMA5, NPTX2, TSPAN5, ABTB3, HEPACAM, PARM1, STON2, ENPP5, TAC1, MECOM, SLC10A4, CYP2J2, MTSS1, GBP5, DPP4, PREX2, CLGN, SYT17, IGSF10, GPR27, ACTN2, HMOX1, KRT17, CTSH, KLRC2, PTPRQ, MYF6, SLC16A6, LONRF2, SOCS1, CAMK1G, ST8SIA6, CYP19A1, FCRLA, ATP1A2, HSPB3, TXLNB, SRL, HLA-DRB5, SGCG, ELAPOR2, NTN1, PDPN, ENOX1, VMO1, EMX2, SPON1, OAS1, MEIS1, LUZP2, GNG2, RARRES2, LPL, HS3ST1, SNAP91, ETV1, HIF3A, C3orf80, PLPP2, LEF1, COL24A1, CYP27C1, PCLO, LAD1, SVEP1, RNF228, LIMCH1, EPGN, RAP1GAP, DRC1, RNF150, LTK, CARD11, PRG4, LMOD3, RGS16, IL13RA2, EPB41L4B, RNF125, SYTL2, OLFML1, ALX4, SPINK13, ZIC1, CYRIA, ITM2A, SCN9A, CCNA1, IGSF9B, C2, HRC, CHRDL1, CLXN, OR2A4, SHD, RAB38, BCL2L11, CD82, ZNF556, KLHL31, BMP8A, FAM47E, PALM3, TDRP, IGSF9, OPCML, CTSC, ZBTB7C, COL13A1, MYBPH, NPTX1, SMIM43, IRX5, IFI44L, SNCG, CAVIN2, CCDC3, HOXD10, LGI2, CCDC85A, BCAS1, HLA-DPA1, GPR88, GLDN, SH3RF2, ABCG1, P2RX7, BTC, MME, DNAH8, DSG2, MMP3, ZNF365, RRAD, ELMO1, DCLK1, GATM, IGF1, MYOG, GRPR, MAFB, EPHX2, FOXQ1, CD9, GABRQ, KCND2, OLFM1, TRMT9B, ANKRD1, NEDD9, GSTT2
Column: jciinsight-9-176802-s150.xlsx-Tabls_S15-Supplementary_Table_15_Transcriptome_differential_gene_expression_results

Genes (959): GABRB3, MYOD1, ERICH5, FAM184A, RBM24, CLDN1, VAV3, MYBPH, ECHDC3, PITPNC1, MFGE8, TGFB3, SEMA6B, LMX1B, KRT9, LYL1, OAS1, RNF112, TBX5, HLA-DQB1, LIMS2, KLRC2, HLA-DOA, TBX4, PREX2, MMP3, P2RY1, SUPT20HL1, FOXE1, GJB2, MYOM3, A1BG, HMOX1, HLA-DMB, ZNF560, MYH1, HOXB3, NFE2, CCL20, TAMALIN, KRTAP2-2, FAM20A, DUSP4, KRT8, CTAGE9, ALX4, PLEKHG4B, CD22, HAPLN3, CA2, IL13RA2, MEGF10, ABCC2, GUCY1A2, MEDAG, TREM1, TRAF1, TSPOAP1, KCTD16, IRX5, ALDH1A1, FXYD6, AMH, ZNF556, SOX8, FAM124A, FIGN, CCDC85A, LRRIQ3, RBFOX1, CDCP1, PODNL1, ADAMTS17, B3GNT5, GRTP1, GUCY1A1, PRPH, IGSF9, CLIC2, GNG4, HOXD10, LYPD1, KLF8, FXYD1, FOXF1, HOXC9, STXBP6, OSBP2, COL25A1, ADAM28, NPIPB6, TLR2, GREB1L, LCP1, NTN1, MAPK15, CHRNA1, CTSS, PRICKLE2, PI15, SCN5A, PCDHB3, RBM47, ADIRF, F11R, HS6ST2, PDZD2, SERPINA1, TSPAN7, MYL4, PEAR1, CPZ, HEPACAM, MRAP2, SERPINB7, CACNB2, COL24A1, STEAP1, SFRP1, SLC22A2, TMEM176B, B3GNT8, ELMO1, CSMD2, TNNC2, SLC2A9, ENO3, FAM47E, NSUN7, KIF21B, ST6GALNAC5, RASL12, ITGA11, ADAM33, ADRA2B, ARHGAP25, CSF2, RARRES2, AIF1L, LAMA2, AURKC, IL33, IRAK3, STYXL2, CPNE7, ELFN2, SLC6A15, CLMB, MYH15, JAG2, TNFRSF9, CSTA, INMT, CD82, CHRDL1, PMAIP1, STMN2, HMCN2, S100A4, AMIGO2, TRPA1, GALNT15, ABCC9, ABCB4, TFAP2C, THBD, HGD, IL31RA, CDHR3, EPB41L4B, GLDC, ERFE, GABRB2, ZFP92, EVI2A, CREG2, LRFN5, BMPR1B, WIF1, MYO18B, TNNT3, TMT1B, APELA, CHI3L1, GSDMC, ERICH2, AOC3, RIMS1, CHRNA9, TRPV3, SCARA5, SCAND3, TMEM108, CRYM, KCND2, CHRNG, TNNI1, PALM3, RAB38, SGCA, MTUS1, TMEM130, TXLNB, KCNQ5, MYZAP, AGTR1, EPB41L4A, DMRTA1, GARNL3, CAMK4, HHIPL2, KCNE1, HLA-DRB1, PGAP4, ADGRD1, KIAA1671, CRACD, TNNT2, FAIM2, TNFSF9, MMP1, HOXC5, TTC9, LYPD6B, KRT17, CHI3L2, PTGFR, PAX1, CCL8, ENPEP, GPR4, SCUBE1, ABCG1, MMP10, HAPLN1, CYP11A1, RETREG1, POU3F3, ISM1, CMTM1, OASL, LPAR4, DMRT2, PHLDA1, CCDC9B, TAGLN3, MYOG, ATP8B4, AK7, LUZP2, NPR3, USP43, ZP1, CNTNAP3C, KCNJ15, LPL, INSC, PRICKLE1, CDKN1C, GUCA1B, MMP23B, RNF150, SELL, FAM43B, GRPR, TMCC3, COL17A1, CNTN4, CD1D, PRKAG3, CRTAM, CACNA1D, OPCML, RYR1, CST7, FBLL1, SERAC1, ALDH1A3, ETV1, GALNT12, RUBCNL, CCNA1, KCNJ12, TRAF3IP3, TMEM171, LONRF2, MYF5, RASD1, OVCH2, DUSP5, GRIP2, IBSP, LAD1, MUC13, APOL3, ROR2, NTN4, ZFHX2, NPAS3, TMT1A, S100B, GPAT3, P2RX7, DNAH11, HOXA1, TBC1D3E, NCAM1, PRDM16, DUOX1, OSTN, MGAT3, MCF2L, BTC, HOXB7, FGF13, GALNT14, CD84, BMP5, NELL2, LAMA4, ADAMTS8, SP6, GDF7, SUSD2, LYPD6, SCN9A, CH25H, ANKRD1, LAMC2, KRT16, DSP, ACTA1, ADGRL3, TRIM72, NOVA1, EFNB2, SDK1, RGS17, LAMA5, GREM1, STMN3, FMO1, LGI2, MYL1, SLC24A3, DCHS1, UTS2R, TRIM7, COCH, RARRES1, SLC7A8, DCLK1, FBLN2, RNF157, IGSF3, GNG2, ARHGAP6, MEOX2, COL13A1, LRRK2, PEX5L, TAFA5, HMSD, CCN5, SEMA3D, TSPAN5, HJV, CFI, DRC1, CYRIA, SHF, ADTRP, RGCC, EFHB, C3orf80, CTTNBP2, TAC1, TMEM51, KYNU, SELENOP, CASP1, RIPOR3, CYP19A1, COL4A5, CAV3, HSPB7, VAX1, MAFB, FAT3, FOXD4, NDRG2, TENT5B, STAT4, TNFRSF11B, STC1, SH2D6, MAB21L1, ANPEP, EPHX2, KRTAP2-4, P2RY2, THRB, RNF125, SLC24A2, SLC7A2, XIRP1, CMPK2, NPAS1, CLDN7, SNCG, CARD11, CCR1, PLPP2, GSTT2, MTSS1, PAX3, CAMK2N1, DYNC1I1, CCDC3, FSIP2, CA9, MERTK, DOK7, CCL13, BMP8A, MALL, TTPA, GNAZ, HOXC6, MYH11, GK, SEMA4D, CNTNAP3, VMO1, CNKSR2, STAB1, IFITM1, JPH1, TPD52L1, TRIM14, LSAMP, SMIM43, PGBD5, PPM1H, CHRDL2, TNIP3, GOLGA8F, DOK6, CHRM3, CYP3A7, CTSH, JCHAIN, RAP1GAP, LIPG, NEDD9, LTK, CCDC89, RBM20, GYPE, CDC50B, SEMA3F, APOA1, MOB3B, DCAF12L2, SHC3, SORBS1, HOXD11, SPTLC3, NPTX1, TLL2, PDK3, S1PR1, GPR88, LANCL3, CLIC3, CYP24A1, FAM78B, KITLG, VAT1L, MEIS1, COL28A1, HSD11B1, HSPB3, MSR1, WNT9A, MMP9, GBP5, VTN, ZNF365, APBB1IP, UTP14C, RRAD, GADD45G, MARCHF9, MYL11, PCYT1B, SPSB4, CNTNAP3B, NEFL, FGF11, HAVCR2, TIE1, EGLN3, ZNF804A, CAMK1G, LAMB3, SSTR2, CAVIN4, THEMIS, MECOM, CDH15, PSG3, RPS6KA5, AQP3, KLHL30, SYNDIG1, SPRY2, LRRC63, MCHR1, KCNA6, ATP2A3, FMNL1, HOXC8, HPD, GAS1, DLX5, RGS16, CXCL6, PLN, A2M, CLDN5, SLC25A2, TENT5C, ALDH1A2, THBS4, CLIC6, PRRG3, L3MBTL4, HIF3A, FCMR, NDP, COL15A1, CXCL14, MUSK, PRKCB, RNF175, RAPSN, SYTL2, SYNPO2, CGNL1, TMEM233, AQP1, TEX15, KRTAP2-3, ACSS1, ZIC4, HOXB4, AMPD3, PTGS1, SDK2, SCN7A, HUNK, C2, CMYA5, TRPM8, PRR15, PROM1, RASIP1, CILP, PTPRQ, MAP1LC3C, RSAD2, CCDC190, ELAPOR1, PAX6, SH3RF2, CPXM1, TBX3, ASB5, CDC42EP3, AOX1, EPSTI1, COL19A1, CD9, RIPPLY2, FRMD5, SFRP2, IGF1, COL18A1, STK38L, SCN3A, ALK, ABTB3, JAKMIP2, CASQ2, PRKG2, APCDD1, SLC27A2, PPARGC1A, BEAN1, SGCG, PITX3, PCBP3, ST6GAL2, EYA4, AIM2, VASH2, ELAPOR2, C14orf39, MSX2, PDE8B, MYCL, TRIM36, ELAVL2, EN1, ESAM, GALNT13, IGFBP2, NIBAN1, GCH1, TSTD1, CACNA1S, OOEP, GPR63, FER1L6, CLGN, SLC16A6, CDK15, EDA, RASGRF2, NES, EPGN, RANBP3L, ANKRD29, DAPK2, LIMCH1, CAVIN2, PDE3B, ST8SIA6, GALNT17, EMILIN2, MT1A, MPV17L, ADCY8, SNAP91, SLC10A4, DDIT4L, STAC3, SNCB, SPINK6, IFI44L, TBX18, DNAH3, PKNOX2, NOX5, RASSF4, LEF1, HSD17B6, FMN2, TNNC1, HEYL, PLEKHG1, FCRLA, RET, TWIST2, BMP2, ADRA2A, HAAO, SPON2, KLHL41, ADH6, AKR1C2, TNFAIP6, THEMIS2, SPACDR, FNDC5, AGMO, DPT, GABRQ, RUNDC3B, SOCS1, TDRP, NPTX2, ELMOD1, RTN4RL2, IFI27, LGALS9, PDGFRL, ANOS1, CSMD1, CSGALNACT1, CHRD, HNF4G, VWA1, CCL11, GSAP, STX11, ODAD2, ENTREP2, PTPRD, GATM, ATP2A1, DSG2, CYP2J2, CMKLR1, SERPINB3, PTH1R, NEB, ITM2A, SHE, SLC19A3, DUSP8, RFLNA, CSF3, ACP5, BDKRB2, L1CAM, ABCA13, ADGRG1, STEAP2, NOS1, MAP3K21, TRMT9B, IPCEF1, SOCS2, PCLO, DENND2A, PWWP3B, LPAR3, GLDN, TRIM55, CCNJL, HLA-DPA1, CPAMD8, ZNF521, FAM107A, GAL, SERPINB4, PARM1, ZIC1, ZBTB16, OLFM1, HOXC10, MGAT4A, HRC, PITX2, ENC1, PSG5, STON2, ADAMTS7, HOXB5, OLFML1, CXCL5, IL1R2, TRIM9, ACTN2, ARFGEF3, ROBO4, CYSLTR2, SMPX, NDNF, MATN2, ATP8A2, SRL, GPM6B, ATP6V1G3, NRG2, MXRA5, SPINK13, TSHZ2, CPVL, VSTM2L, NPNT, TENM2, CXCL1, PDPN, SECTM1, MME, ITGAX, ENPP5, EBF4, GSTT2B, CXCL2, FLVCR2, TMEM74, PLA1A, SFRP4, DPP4, PADI1, DMBT1, CXADR, FGFR4, PCSK6, GPR156, CHRND, MOK, SERPINF1, C8orf34, MYF6, TTN, IL1B, ESM1, ZNF835, EXTL1, RSPO2, FRRS1L, F13A1, ANKRD2, SYT17, PLPP4, MMP24, BST1, PRG4, LTC4S, UNC45B, TNNT1, PLXNC1, SLC38A4, SPON1, PTPRE, LAMA3, BDNF, FMN1, ALX1, MEIS2, PLPPR5, CPEB1, SLCO4A1, PTGER3, MTMR8, PDE11A, BMP8B, TIPE3, DUSP6, PALMD, DYSF, REEP1, HLA-DRA, PROB1, SYNPO2L, HLA-DRB5, NR3C2, SYT14, HEY1, HES6, PM20D2, FLG, SLCO4C1, ZBTB7C, NTNG1, SLCO2A1, TNFSF10, FGD5, MYMX, ANKRD30B, GFRA2, NCAM2, CERS4, CYP27C1, RAI2, APOD, DLX6, ODAPH, CKM, SBSN, SHD, CTSC, CFB, DLL1, ANGPTL5, ITGB6, CXCL3, ANXA3, CLXN, DNAH8, RNF144A, ARNT2, IGSF10, CIITA, RORB, PRRG4, ACP3, PAQR5, ALPK3, PPARGC1B, ACTC1, CYP26B1, LMOD3, SMYD1, OAS2, TNFSF11, STEAP4, INHBB, FCRLB, BCL2L11, PHKG1, HAND2, SLIT2, METTL24, TMEM158, PCDH19, MEIS3, CTAGE4, HOXA13, BCAS1, RAET1L, SIX1, KCNN3, TNFRSF19, GPR87, GREB1, HS3ST1, KBTBD11, MYH3, HLF, DISP2, COBL, ANGPTL7, ZDHHC15, KLHL31, EMX2, ZBTB46, OR2A4, C1QTNF1, NNAT, PCDHAC2, OXTR, GOLGA8G, HERC5, SLC16A10, FGFR2, FGF10, SFMBT2, SEMA6A, PSD, ENOX1, ADCY4, SBK2, MMRN2, IGSF9B, ATP1A2, FOXC2, IGSF5, IL1RAPL1, PIK3R6, CXCL8, AKR1C1, RGS2, GPR27, ADCY1, ANGPTL2, IP6K3, SVEP1, DES, BEGAIN, TNXB, TMEM132B, HTR2B, FOXQ1
Column: jciinsight-9-176802-s150.xlsx-Tabls_S15-Unnamed_1

Genes (735): FASTKD5, APEX2, TOR2A, TMEM182, MTHFR, RFC2, RNF14, BATF, NHLH1, AMIGO2, TMEM229B, ZNF559, LURAP1L, NAV2, PPEF2, CYTIP, GEMIN7, TBC1D25, GCDH, DSCAML1, TMCC2, SEMA5B, ITM2A, CDA, CASP7, KLF11, TYMS, CALHM5, TM4SF19, CRTC2, TINCR, EPB41, PINLYP, FRS3, SCML1, DAPK1, RTP4, SIGLEC1, CCND3, BLNK, ZUP1, LIPA, CYP46A1, SPRY3, INSRR, JUP, TSPAN18, ZMYND15, STX11, THEMIS, SENP7, CDCA4, THSD4, MAD2L1BP, GABRR2, POMP, ADAMTS14, GGT5, QRSL1, CERS4, GBP5, LCP2, APOO, MAP6, ZNF195, PRICKLE4, RCSD1, SLC60A2, PITPNC1, H2AC13, TBL1X, NADSYN1, RENBP, SMG8, CD248, TYW1, ATP13A3, ACP6, CCR1, ECSCR, FCGR2B, GPR4, FBXO39, TNRC18, G6PC3, RASL10A, POLR3K, NR3C2, CFAP418, AIRIM, CDK8, SPART, ATMIN, FBXO21, RGS4, SOX7, DUSP6, SYNGR1, MILR1, PTPN5, TSPAN7, NEK8, TPSB2, UGGT1, KCNJ15, GPR162, PPFIA2, CTTNBP2NL, STAB1, NPTXR, COMMD2, INPP5A, GALNT14, DOCK8, P2RX7, NEURL4, FBXL2, TPPP, CACNA2D4, PPM1H, NLRC5, PLA2G2A, ROBO4, CFHR3, INO80C, MFSD8, RCVRN, OPHN1, PECR, AGTPBP1, ARRB1, AIFM2, RAMP2, NR2F1, KIF24, PDGFB, RFTN1, BIVM, CXCR4, RAB22A, NCF4, FCHO1, CDADC1, HEYL, ZNF823, KLF12, CEP250, FN3K, REEP1, ECE1, CHST2, SH2D2A, SLC7A9, SRD5A1, PDE9A, DMTN, SLC45A4, CRYL1, R3HDM2, ZNF407, TAF6L, GLMP, PXMP4, TIGD4, SEMA4F, PSMB3, FBXO41, TARS3, CD300A, TMEM185A, SPG7, ZNF469, FIBCD1, ZNF18, TAF5, KLHL2, ITGA2, BTN2A1, EBF3, SERPINB1, ZNF530, NUDT8, ADO, TMEM106A, LEF1, EBLN2, APLP1, PLAC9, SRSF4, CD80, ASB8, NOD1, GSDMD, CRMP1, BAIAP2L2, AKIRIN1, SPAG17, CES3, CPD, ITSN2, SMARCD1, DAZAP2, VCP, KLHL8, GASK1A, PIP4K2A, TREX2, TVP23A, RAPSN, RAD9A, ZNF219, TICAM1, RAB8A, IMPDH2, KLRK1, VASH2, CCDC180, LRP12, AIFM3, NDOR1, AREG, ABCD1, TMEM200B, SOWAHC, DISP1, POGLUT2, SLC7A10, SCN4B, GPR161, JPH2, IAH1, FREM1, CCDC102B, PRXL2A, B4GALNT1, SULT1A1, ENTPD1, AAGAB, HK2, ADGRB1, YARS2, PSMC1, F2R, MMP19, PRG2, ZNF84, VEZT, KCNC3, VPS16, IFITM1, PLPP2, SLC2A11, HSD17B11, PDCD2, PXK, CYGB, FHDC1, TSHR, MX1, ENO3, SNAI1, TFE3, NRARP, PLEK2, PIP4P1, OBSCN, TMEM88, SGCA, KDR, ADSS2, MNT, THSD1, SMAD9, FBXL14, MAP4K2, CBARP, CTRL, OAS1, GPR137B, GYG2, SCAI, TNFRSF10A, CLEC7A, IGSF3, PCDHGA5, DOC2B, EN1, PYCARD, LMCD1, CLEC2D, DCAF10, HDAC7, MTG2, TBXAS1, ESAM, ADAMTS1, SPRED3, STC1, PCDHGA6, CLDN1, FRRS1, CYP2C8, TMEM54, NOC2L, P2RX6, CSF1R, DCP1B, PLCB1, AP5Z1, ZNF584, GAK, RNF44, POC1B, APOE, TRUB2, DTWD1, GJA4, SNX24, STIM2, ATP8A1, TEDC2, UXS1, OPLAH, ADRA2A, APOBEC3G, MED20, MLYCD, FGD4, VPS37D, ADORA2A, CBL, RWDD3, OPA3, CLIP4, FANCL, SREK1IP1, CDK3, NOS1AP, RCHY1, MED10, ADRA1B, SLC25A27, B9D2, GCFC2, CFAP69, ARHGEF26, ECT2, PLCB2, PBK, FAM110A, NDUFA8, PRKCD, FUOM, KIF18B, DENND4B, LSR, CKLF, MFNG, TOR4A, DUSP4, NBEA, RNASE1, SCML4, ZNF516, ABCC9, MMS22L, RDH16, ZNF784, LRRD1, PCDHGA8, SLC35A3, CATSPER3, EDN1, TMC4, LST1, BNIP1, ZNF613, JADE3, TRIP4, CCL2, CBFA2T3, SIMC1, CD40, TMEM14C, TAF3, CACNA1C, NFATC2IP, CHD1, ACTR3B, EXTL3, TACR1, PITX1, LGALS9C, HOXC11, SELENOP, GJD3, DHRS1, NUDT12, RNPEPL1, KIF21B, MORN1, DNAH1, NLK, POU2F1, HES5, LAMB3, ABCF1, TUBGCP5, SLC9B2, PRPH, PRMT2IP, IGFBP4, PGS1, EIF4EBP3, BDNF, NAA25, EXOSC4, SGCE, CCDC61, PEPD, MAP6D1, FTSJ3, RICTOR, HERC6, STAC2, RCBTB1, COPS8, DACT1, ST7, METTL9, EXOC3L4, BLOC1S3, MGMT, MPPED2, AHRR, PDE7A, ADAMTS18, KBTBD11, DNASE1L3, ERG, LAT2, PCSK9, MMAA, MXRA5, PIGZ, MBNL3, C11orf96, GUCY1A1, NLGN4X, RBPMS2, DOK2, CDKN2C, EAF2, BTD, LMNTD2, TNFSF10, PIGA, LGI4, AARS2, LRRC4, CFAP157, LRRC75A, IFI44L, BTNL9, CNKSR1, CIITA, CAPNS2, ASRGL1, TNFAIP3, SPIB, TCN2, SCAMP5, PRR16, TRPC3, ADAMTS4, NUDT16L1, SS18L1, ZNF184, ZRANB3, FOXP2, TFCP2L1, FLACC1, SIPA1L3, DDX18, GPR158, YIPF1, ALDH1A3, HDX, VAX2, ANKRD53, DHX34, FZD5, ELANE, NMNAT1, CCL4, PDE2A, HOXA4, AKAP12, IFIH1, TRAPPC6B, HMCN2, MARCHF9, TSPAN6, RNF40, FBXL22, TRAPPC1, LRIF1, SUMO4, GPC6, SAMD4B, STRA6, PRRT3, ZNF286A, IGSF10, SACK1H, PLEKHB2, POLR1G, KCNMB4, AIMP2, PERM1, CCZ1, RP1, RER1, SUDS3, EPHX1, SH3RF3, CX3CL1, CYYR1, HDHD3, HCK, HLA-DPB1, KRT27, OSTM1, RGS1, DDB2, FILIP1, PRDM16, TINAGL1, ITGAM, LAMB1, PSD4, CUBN, ANO2, GDAP2, HSPA14, HOXD3, NAXE, KCNK17, CPNE5, MOSMO, RAB3A, PRR5, COASY, MYRF, ACSM5, GNAO1, CISH, SIRPA, FOXF2, SNAPC3, REC8, GPM6B, PHC2, RALGDS, POP7, C14orf180, CDON, NLRP3, ATP6V1A, CYB5R4, SPTBN4, ARSJ, GIMAP1, CLDN23, TGFBRAP1, AASDHPPT, ROR2, PDE10A, TNFSF12, ASGR2, CPT1C, LDB3, ZNF850, PIK3R5, DOHH, DCLRE1B, ZNF3, SESN3, NUDCD3, CLCN6, FXYD7, FAM222B, MYOM1, ADCK2, THSD7A, SEMA4A, SFT2D3, GABRE, SEPHS1, IQCN, KIF7, PRKCH, TRIB3, MSL3, PWP2, TENM3, METAP1, SPATA7, HOXA5, AGT, KLHL42, CCDC142, EVA1C, ADAM15, IL17RE, LRSAM1, UCP2, GOT2, TRAF2, WASF1, MAK, CDPF1, PEX39, ASXL2, SLC12A5, RAB3IL1, ACSL4, JADE2, GLB1, IFI30, LIMCH1, BATF3, MAB21L2, TOMM40, NAGPA, MEX3B, OLFML1, RARRES2, SLC25A11, C14orf93, TMTC4, MFAP4, CEP78, EYA1, TARBP2, UNK, SULT1A2, BTN3A1, FMO3, NALF1, OSR1, FAR2, KCTD18, ASH2L, ETV7, ATR, INPP5D, COL18A1, CCSER1, ZNF600, ARTN, C6orf132, ZMAT3, C1QB, CTPS1, EXOSC3, LBP, CABLES1, LIPE, MYO1G, RPP25, KLRC3, UQCC2, HOXA13, SARDH, PRRT1, CTSH, PON2, IFNGR2, ANAPC7, HLA-F, RAMP3, FSD1, DRICH1, BRAP, PARVB, GPX7, DOK4, EVX1, XRCC4, TMEM80, FAM110D, ZNF92, WNK3, SLC35E3, PODN, SMIM41, FAM171A1, TCAF1, INMT, ZNF697, SLC25A39, DYNLT1, CYSLTR2, USF1, RBM19, KCTD2, ASIC3, C6orf141, MTHFS, NFIA, FAM185A, SHANK1, ZNF185, KAZN, MAT2A, BMP5, ZNF646, SLC35A1, POM121C, NT5M, RIC8B, FZD2, ZNF579, GATA2, RAB15, P2RX1, SP4, SLA, WNT5A, STAU2, BYSL, WDR62, FKBPL, CLIP3
Column: jciinsight-9-176802-s150.xlsx-Table_S18-Table_S16_Human_spatial_cluster-associated_differentially-expressed_genes

Paper: PMC11343587 (part 1 of 2)
